Paper: PMC10511624
Gene lists read by software from the paper's tables and supplementary files (Rummagene). Names were converted to human gene symbols, whatever the organism studied; row order is not kept.

Column: 11214_2023_Article_996.nxml--Position
Caption: Table **3**  JANUS filtersF1F2F3F4F5F6F7F8F9F10F11F12F13
Genes (10): ATP5PF F10 F11 F12 F2 F3 F5 F7 F8 F9
